Paper: PMC12249445
Gene lists read by software from the paper's tables and supplementary files (Rummagene). Names were converted to human gene symbols, whatever the organism studied; row order is not kept.

Column: cancers-17-02106.nxml-Table_2-Gene_Name
Genes (27): TP63, SHC4, TENM3, GATA4, COL17A1, CEP170, KRT86, PCSK1N, KRT34, POU2F3, CASZ1, ABCC11, DSC1, MYEF2, IL33, IL22RA1, SLF1, ETV1, SBSN, CES1, MMP16, SDSL, FAT2, PRKACB, KRTAP11-1, ATRNL1, SKA3
